Paper: PMC12232641
Gene lists read by software from the paper's tables and supplementary files (Rummagene). Names were converted to human gene symbols, whatever the organism studied; row order is not kept.

Column: pnas.2425384122.sapp.pdf-5-Gene
Genes (34): CPT1A, ACO1, DCTPP1, GSR, CROT, GPI, CPT2, CYB5D1, BCAT1, ALDH9A1, ACAA2, CAT, ADH5, AASDHPPT, GLDC, GK, GLO1, GCSH, AKR7A2, GOT1, ALDH4A1, BPNT1, ACOT7, COASY, AK5, ABCC4, ADK, AMT, APRT, GNE, GOT2, FH, DHFR, ACACA

Column: pnas.2425384122.sapp.pdf-6-HIBADH
Genes (36): NME4, SDHC, RENBP, NOS3, NME1, NMNAT3, IDH2, SDHA, NAMPT, NME7, NME2, SDHD, PLPBP, PGM3, RDH5, IDH1, MDH1, LDHD, PYCR3, PFKL, PDXK, NAGK, ME2, PYCR2, PDHX, NNMT, PDXP, NME3, NOS2, MTHFD1, PPA2, NME6, NT5C3A, NMNAT1, SDHB, NMNAT2

Column: pnas.2425384122.sapp.pdf-7-SLC1A5
Genes (20): SLC25A1, TPI1, SLC16A1, SLC27A2, TALDO1, SLC38A5, SLC27A4, SLC7A5, SLC7A8, SLC16A10, SLC16A2, SLC26A6, SLC25A16, SLC25A6, SLC3A2, TMEM91, SLC7A10, SLC25A10, SLC22A10, SORD

Column: pnas.2425384122.sapp.pdf-8-Gene
Genes (35): GLO1, FASN, ALDH9A1, CROT, ACACA, ABCD1, GCSH, AQP8, ALDH18A1, GPD1, AKR7A2, ETFA, DGUOK, CPT1A, IDH1, NT5C, ACO1, BPNT1, ALDH4A1, IDH2, DHFR, GUCA1A, ACAA2, GPD2, AMT, GPI, CAT, CPT2, ETFB, AK5, ACOT7, APRT, ADH5, GLDC, MLYCD

Column: pnas.2425384122.sapp.pdf-9-NT5C1A
Genes (37): PRODH, SLC16A10, SLC27A4, SLC25A3, OXCT1, SLC7A10, PFKL, SORD, SDHD, SLC7A9, SLC25A10, SLC1A5, PNP, SDHB, SLC25A16, SLC25A19, SDHC, SLC7A2, TALDO1, PYCR2, NT5C1B, SLC36A1, SLC6A14, PTEN, NT5C3A, NT5C2, SLC3A2, SLC25A11, SLC13A3, RDH5, SLC25A6, OXCT2, SDHA, SLC25A1, PDHX, SLC27A2, PYCR3

Column: pnas.2425384122.sapp.pdf-12-Gene
Genes (8): MAP4, ABCC1, TUBB3, ABCC3, ABCB1, IDH2, ABCG2, IDH1

Column: pnas.2425384122.sd04.xlsx-DXR_targets_from_RNA-seq-Unnamed_1
Genes (186): GPD1, SLC25A21, CYB5D1, AQP8, PDHB, IDH2, KYAT1, SLC1A5, SLC16A1, GCSH, SLC29A2, GOT1, ADK, PCK2, ALDH6A1, DDC, ACAA2, SLC6A6, SLC22A1, SLC25A19, ACADS, SDHA, SLC25A6, HSD17B4, ADH5, DBI, CPT2, BCAT2, SLCO1A2, SLC43A2, PLD2, SLC7A6, MCEE, ACAA1, ACLY, CYBRD1, SLC22A5, ACACA, ASRGL1, PNP, CPT1A, NIT2, HADHA, DLAT, PSPH, ETFB, DPYD, SLC25A1, HSD17B1, ALDH4A1, OPLAH, HPRT1, PGD, SLC25A16, PYCR2, SLC7A10, ABCD1, NT5E, SLC38A3, SLCO2A1, PDE4B, MMUT, RPIA, TMEM91, GSR, ALDH7A1, SLC5A11, PDE4C, PAH, ADO, SDHB, GLDC, PSAT1, FASN, H6PD, DHFR, PLPBP, AQP9, ACOX1, SLC22A4, GK, PDE2A, PHGDH, PDE1A, PPA2, SORD, PDE1B, SLC1A4, CRAT, SLC25A11, SLC7A5, HADH, IDH3A, CMAS, SLC25A20, HSD17B10, LDHB, ALDH5A1, AKR7A2, SLC38A5, NT5C3A, IDH3B, GGCT, HIBADH, CMPK1, PLD1, SLC40A1, TH, SLC25A3, IDH3G, IDH1, SLC27A4, PDHX, RPE, SLC27A1, FPGS, ALDH18A1, SLC7A2, ATP10A, ADA, SLC19A1, SLC11A2, SLC25A10, SPR, UGP2, SLC6A9, SLC43A1, PYCR3, SLC37A4, ACO1, AOX1, SLC13A3, SLC16A2, PRODH, RDH5, SLC13A4, SLC46A1, GPD2, SLC27A2, HIBCH, GPI, TM7SF2, SLC26A6, AADAT, MTHFR, CDIPT, DCTPP1, PDE3B, SCP2, ETFA, APRT, ACOT7, ITPA, GOT2, OAT, AGXT, SDHC, NSDHL, GRHPR, PCBD1, CAT, GALT, ARG2, SHMT1, SLC27A5, ACADM, PFKL, ECHS1, G6PD, CROT, SLC5A3, MTHFD1, SLC3A2, ALDH9A1, SLC36A1, GLO1, PDE11A, SDHD, SLC6A8, AMT, HSD17B7, TALDO1, EHHADH, AK5, MDH1, PGLS

Column: pnas.2425384122.sd04.xlsx-PR_targets_from_RNA-seq-Unnamed_1
Genes (207): GPI, ABCA1, NPC1L1, SLC29A1, SLC26A6, NIT2, AMDHD1, ARG2, GCSH, ADA, HIBADH, ACADS, H6PD, ALDH18A1, CRAT, SLC27A1, SLC25A16, HADHA, TH, SLC38A3, HSD17B10, PLPBP, ADK, SLC6A14, ECHS1, CYB5D1, AOX1, PDE4B, SLC1A4, FH, ACADM, PYCR2, SLC19A1, AQP9, PPA2, OPLAH, ETFDH, FTCD, SLC22A4, SLC25A1, AQP8, PSPH, IDH2, PDE1B, ACACA, SLC11A1, GLDC, CYBRD1, GLYCTK, SLC40A1, PLD2, ACOT7, TMEM91, CROT, CDIPT, DDC, ALDH4A1, NT5M, BDH2, SLC7A6, ACAA1, SLC29A2, SLC6A6, INPP1, SPR, ASRGL1, SLC7A8, LDHB, SLC7A2, SLC1A5, ABCD1, SORD, PDE8B, TM7SF2, SLC25A6, SDHB, IDH3G, SLCO2A1, BPNT1, GGCT, AASDHPPT, SLC27A2, DLST, ADSL, GALT, SDHD, RDH5, HMGCS2, PCBD1, LDHD, SLC30A1, HMGCLL1, AGMAT, PSAT1, CAT, SCARB1, SLC43A1, SLC5A3, IDH1, MMUT, DLAT, SLC3A2, ETFB, DCTPP1, IDH3A, RFK, HSD17B1, SLC6A8, ACOX1, SLC25A10, MTHFR, ALDH9A1, TPI1, SLC25A3, SLC27A4, GOT1, PCK2, UROC1, ACLY, BCAT2, SLC43A2, DBT, GPD2, SLC13A4, HAL, SLC6A9, AGXT, MTHFD1, PYCR3, BCKDHA, SLC16A2, AMT, SLC36A1, FASN, GK, SLC4A7, CS, SLC22A5, PNP, AZIN2, GRHPR, SLCO1A2, ALDH6A1, PHGDH, PDE2A, IDH3B, COASY, NT5C3A, CPT2, OGDH, KYAT1, BCKDHB, CMPK1, SLC6A7, GGH, HIBCH, SHMT1, SLC25A20, SCP2, SLC27A5, PDHX, HSD17B7, SLC16A1, UGP2, ACO1, DCK, DHFR, ETFA, ALDH1L1, SDHA, SLC37A4, PDE7B, MDH1, FPGS, SDHC, HADH, GAD1, SLC25A11, ANPEP, PDE3B, GOT2, SLC11A2, MCEE, GPD1, SLC25A19, PRODH, PDHB, SLC13A3, HPRT1, MLYCD, DLD, ME2, PFKL, TALDO1, PTEN, CPT1A, ACMSD, NT5E, ABAT, ABCC4, SLC2A13, SLC5A11, GSR, ACAA2, AKR1C4, SLC7A5, EHHADH

Column: pnas.2425384122.sd05.xlsx-rMTA_DXR_targets-Unnamed_1
Genes (203): UQCRQ, COX6C, ALDH3A2, NDUFA10, COX7A2, SLC6A4, NDUFA9, SLC16A2, IDH3A, ADK, CYP4F3, NDUFS2, PCCA, GLDC, NDUFB7, NDUFV2, NDUFB6, COX7A1, NT5C3A, ABCC4, PSPH, GCSH, UGP2, SLC25A21, NDUFV1, NDUFB8, ANPEP, TK2, NDUFA8, GSS, NDUFA12, IDH3B, DUT, DCK, DHCR24, GUSB, NDUFC2, AMT, SLC38A5, AZIN2, PDHX, AFMID, PRODH2, CYC1, GCDH, UQCRFS1, COX5A, SLC26A4, HPRT1, GUK1, SLC25A19, DGUOK, BPNT1, SLC35B2, PGM3, ABCD2, PGD, SLC26A6, CTH, SLC25A3, NDUFA5, IDH3G, COX6B2, SLC28A3, NDUFB1, AMDHD2, SLC25A6, CP, SLCO1B1, TPI1, OGDH, CYP4F2, CYBRD1, GALT, NDUFB2, NAGK, NDUFS6, COX6B1, PSAT1, NDUFA11, AKR1C4, COX5B, PGLS, ACO1, SLC5A3, SLC7A9, UQCRC2, SLCO1A2, NDUFS4, ME2, SLC13A5, SLCO2A1, ACSL5, ABCA1, COX7C, NDUFB9, COX4I1, DTYMK, COX6A2, GCK, SLC17A5, SLC36A1, ACADS, COX7B, NT5E, CDO1, PHGDH, NDUFA2, GALNS, CMAS, AOX1, GNE, ACOT7, MTHFD1, SLC2A13, RENBP, C1GALT1, NDUFC1, DLD, PCCB, COX6A1, ACOT8, COX7A2L, NDUFV3, PNP, NDUFB4, NDUFS5, SLC38A3, AGXT, SLC46A1, SLC35A1, GRHPR, GOT2, SLC22A10, GPD1, SLC7A6, COASY, UQCRC1, DLAT, NDUFA1, SCARB1, SLC19A1, NDUFB10, PHOSPHO1, XYLB, UGDH, COXFA4, COX7B2, NDUFB3, PDHB, MTHFS, SLC29A1, AK5, NAGA, UQCR11, SLC13A2, MTHFD2, STS, COX4I2, NDUFS8, NANS, AQP8, HAAO, AKR7A2, HSD17B2, PIPOX, SLC33A1, DLST, UQCRH, KMO, PYCR2, LDHB, GK, SLC22A1, AQP9, ASRGL1, SLC6A8, SLC27A1, CBS, ACMSD, ACSS2, STARD3, COX8A, KYNU, ABCC2, PRODH, GLYCTK, NDUFB5, GCLC, SLC43A1, NDUFA7, AGMAT, NDUFAB1, NDUFA13, UQCR10, TUSC3, G6PD, NDUFS7, UQCRB, MTHFR, AADAT, NPC1L1, GNS

Column: pnas.2425384122.sd05.xlsx-rMTA_DXR_targets-Unnamed_2
Genes (226): COX6A2, C1GALT1, NDUFV3, CYC1, GALNS, PDHB, NDUFA7, GRHPR, SLC7A9, COX7C, NDUFC1, COX6B2, COX4I1, NDUFS1, COX6B1, NDUFS2, HAAO, NDUFB1, NDUFA9, CDO1, AKR7A2, DTYMK, NDUFAB1, DHCR24, SLC35D2, COX7B2, SLCO1B1, NDUFA8, UQCRFS1, AK5, UQCRC2, MT-CO2, G6PD, NDUFS4, KYNU, NDUFA12, SLC33A1, GUSB, NDUFB9, ADK, NDUFA13, MT-ND1, PCCA, BPNT1, GALT, DUT, SCARB1, SLC43A1, AQP9, GCK, UGDH, MT-ND3, NANS, SLC19A1, GK, SLC25A6, NAGA, PSPH, PDHX, COX7B, NDUFA3, GCDH, ACSS2, MT-CO3, AMT, SLC26A6, ME2, MTHFD2, SLC46A1, SLC22A1, SLC2A13, PSAT1, SLC25A21, CMAS, ABCC4, COASY, STARD3, COX8C, AOX1, PRODH, DCK, UQCR11, DGUOK, MT-ND5, NDUFS5, SLC22A10, PYCR2, MTHFS, SLC16A1, SLC28A3, PHGDH, AFMID, GPD1, UQCRH, SLC17A5, PHOSPHO1, COX7A1, SLC7A6, UQCR10, ANPEP, AKR1C4, GCLC, PGLS, SLC5A3, GLDC, STS, NDUFA10, GSS, NDUFB8, ACO1, NDUFB5, CTH, NDUFV1, COX5B, SLC36A1, SLC6A4, MTHFR, COXFA4, SLC35A1, AGXT, CYP4F2, PCCB, BAAT, ACSL5, HSD17B2, COX7A2, SLCO1A2, PIPOX, SLC13A2, NDUFA2, CYBRD1, NDUFB6, ABCC2, NDUFS8, DLD, GNS, NDUFC2, COX7A2L, SLC13A5, ACMSD, CBS, ALDH3A2, AZIN2, SLC25A3, NDUFB10, SLC5A11, SLC38A3, DLST, NEU1, SLC25A26, TUSC3, ABCD2, GCSH, SLC6A8, COX8A, AGMAT, UQCRB, OGDH, MT-ND4, ACOT8, MT-CO1, NDUFS6, SLC25A19, NDUFB2, NPC1L1, COX4I2, PGD, NAGK, MT-ND6, MT-ND2, ABCA1, NDUFA6, SLCO2A1, IDH3B, NT5C3A, NT5E, MT-ND4L, GUK1, UQCRQ, AQP8, NDUFV2, NDUFA11, GLYCTK, HPRT1, NDUFB3, SLC38A5, SLC35B2, TK2, SLC27A1, COX6C, GNE, MTHFD1, AADAT, AMDHD2, COX5A, NDUFB7, NDUFB4, SLC26A4, PNP, DLAT, NDUFA1, SHMT1, UGP2, TPI1, IDH3A, SLC16A2, LDHB, UQCRC1, XYLB, ACOT7, MT-CYB, KMO, IDH3G, PGM3, GOT2, CYP4F3, RENBP, NDUFA5, COX6A1, ASRGL1, ACADS, NDUFS7, NDUFS3, CP, PRODH2, SLC29A1

Column: pnas.2425384122.sd05.xlsx-rMTA_PR_targets-Unnamed_1
Genes (152): SLC6A4, AOX1, DHFR, SLC6A8, AFMID, HADH, HSD17B2, PHGDH, PNP, CRAT, GRHPR, SLC13A4, SLC7A10, DBT, CERT1, AKR7A2, SLC25A20, PSAT1, SLC29A1, PSPH, SLC15A2, TALDO1, ABAT, PGLS, HIBADH, GPD2, HPRT1, SLCO1A2, ABCA1, HMGCL, CROT, AACS, SLC27A4, HIBCH, GOT2, SLC7A2, PFKL, ALDH4A1, NMRK1, HLCS, SLC6A14, ME1, HADHA, SLC25A6, AGXT2, GGH, SLC37A1, ACAA2, GCH1, BCAT2, LDHD, NANS, SLC36A1, IDH3A, PCCA, CEPT1, ALDH5A1, SLC7A9, CDIPT, NNT, SLC22A5, GCK, IDH3G, BTD, SLC6A7, INPP1, BCKDHB, BCKDHA, DTYMK, ASPG, ACACB, SLC13A5, TMEM91, ADO, CP, ACSS2, ACO1, NMNAT1, SLC27A2, SLC4A7, MMUT, MDH1, LDHB, GALT, ALDH6A1, SGMS1, ABCC3, EHHADH, PCCB, ADK, NUDT5, SLC25A1, AGXT, SLC5A7, FPGS, PRODH, SLC6A5, RDH5, AKR1C4, TXNRD1, PCYT2, DCXR, CS, PGM2, KMO, SLC34A3, G6PD, AK5, IDH3B, GK, MTHFS, PEMT, MTHFR, NT5E, HSD17B10, SLC33A1, ABCC4, NPC1L1, SLC38A5, DAO, NSDHL, SLC16A2, H6PD, KYNU, SLC11A2, TK2, SCP2, GOT1, MTHFD1L, MGLL, SLC52A3, ACMSD, GLUL, SLC13A3, ACAT2, SLC35D1, UGP2, PC, SLC2A13, PAH, ADH5, SLC38A3, DERA, DGUOK, SCARB1, SLC22A4, PLPBP, HAAO, MLYCD, ECHS1, SLC25A16, SLC7A6

Column: pnas.2425384122.sd05.xlsx-rMTA_PR_targets-Unnamed_2
Genes (156): HSD17B2, BCKDHA, LDHD, PYCR3, CERT1, CRAT, ABCA1, SLC6A14, SLC52A3, MGLL, HPRT1, CP, ACSS2, ACAT2, SLC13A5, CROT, AGXT, HMGCL, ME1, PNP, PC, GOT1, SLC25A16, MTHFS, SLC33A1, SLC7A2, SLC5A7, ACO1, SLC25A6, SLC25A1, SLC29A1, PLPBP, H6PD, ADH5, SLC11A2, PHGDH, PCCB, DCXR, PRODH, GRHPR, RDH5, ADO, DGUOK, SLC22A4, NT5E, MDH1, TMEM91, HSD17B10, ABCC4, DBT, MLYCD, ACMSD, PCYT2, SLC5A11, AKR1C4, SLCO1A2, PSPH, GPD2, G6PD, IDH3G, AKR7A2, INPP1, SLC4A7, PFKL, ALDH6A1, SLC37A1, TALDO1, SLC2A13, HIBADH, DHFR, AACS, HIBCH, AK5, ABAT, EHHADH, GALT, GK, BCKDHB, SLC13A3, ECHS1, CS, BCAT2, ACACB, DAO, MTHFD1L, NSDHL, SLC6A7, ALDH4A1, ADK, PAH, SGMS1, NNT, NANS, SLC27A4, PEMT, HAAO, SLC13A4, NUDT5, SLC7A6, UGP2, SLC6A4, FPGS, NMRK1, AGXT2, NPC1L1, HADHA, SLC34A3, AOX1, SLC25A20, SLC22A5, TK2, PGLS, IDH3A, SCP2, CEPT1, BTD, DTYMK, GCH1, LDHB, ABCC3, PSAT1, PGM2, SLC6A5, AFMID, TXNRD1, PCCA, HADH, GPI, GOT2, SLC25A26, ALDH5A1, SCARB1, DERA, SLC38A3, ASPG, MTHFR, SLC7A10, GLUL, GGH, SLC16A2, SLC38A5, SLC35D1, HLCS, SLC7A9, GCK, CDIPT, SLC15A2, KYNU, IDH3B, ACAA2, NMNAT1, KMO, MMUT, SLC27A2, SLC36A1, SLC6A8

Column: pnas.2425384122.sd08.xlsx-TNBC_DXR_targets-Unnamed_1
Genes (105): SLC19A1, SCP2, UGP2, AASDHPPT, GK, SLC25A11, IDH3G, MLYCD, SLC25A1, SLC25A16, IDH3A, SLC26A4, GLYCTK, SPR, SHMT1, PLPBP, HPRT1, AGXT, SLC5A3, GGCT, COASY, SLC4A7, RDH5, NT5M, SLC1A4, PAFAH1B1, SLC22A5, SLC40A1, CAT, ACAA2, MTHFR, GPD2, CYP46A1, SLC37A4, SLC25A20, SLCO1B1, SLC36A1, GLO1, SLC11A2, SLC13A4, SLC13A3, ACO1, AK5, SLC22A4, LDHD, SLC30A1, SLC11A1, KYAT1, PAFAH2, AQP8, PPA2, SLC25A19, NT5C3A, IDH3B, MTHFD1, ADH5, ACLY, BPNT1, GALT, GOT1, SLC7A5, SLC5A11, SLC27A1, CP, DPYD, CYBRD1, SLC17A1, PYCR1, HSD17B1, SLC29A2, DHFR, PNP, TALDO1, CMPK1, NIT2, SLC16A2, SLC5A8, ASRGL1, AKR7A2, TM7SF2, CDIPT, SLC7A6, SORD, ADA, ACACA, SLC1A5, CPT2, SLC29A1, SLC6A6, NT5E, SLC27A5, SLC7A2, SLC6A8, AK3, PAFAH1B3, SLC3A2, PAFAH1B2, PDHB, GPI, SLCO1A2, SLC26A6, CYP8B1, SLC43A1, CYP7B1, SLC25A3

Column: pnas.2425384122.sd08.xlsx-TNBC_PR_targets-Unnamed_1
Genes (128): MMUT, MCEE, SLC25A19, ME1, PGM2, CYBRD1, PAH, PRODH, HSD17B1, TM7SF2, DDC, PPA2, SLC6A8, SLC26A6, SLC3A2, ANPEP, SLC38A3, SLC6A14, CAT, ALDH18A1, IDH1, CBS, SLC36A1, AMACR, SLC25A11, GLYCTK, PDHB, ALDH6A1, CYB5D1, CPT1A, DCTD, SLC27A5, SLC13A3, QDPR, GALT, SCP2, SLC25A6, GPI, ACOT7, MDH1, ADK, SORD, ASRGL1, ADH5, ACACA, SLC43A2, SLC25A2, HIBCH, SLC6A6, COASY, ACO1, SLC25A1, ESD, SLC46A1, DCTPP1, GOT2, GSR, GRHPR, UGP2, SLC11A2, ALDH4A1, PFKL, SLCO1A2, SLC5A3, PGLS, SLC6A9, TPI1, SLC43A1, ACAT1, RRM2B, PNMT, SLC19A1, SLC33A1, TH, SLC7A9, NMRK1, PLPBP, PCBD1, SLC25A3, DHFR, SLC22A10, AOX1, SLC40A1, PC, ALDH1L1, SLC16A2, KYAT1, PYCR3, RRM2, AASDHPPT, SLC7A6, GCAT, MTHFR, RRM1, ST3GAL2, AOC3, LDHD, HIBADH, NT5C3A, SLC25A10, BDH2, HMGCS2, ACADS, AZIN2, AQP8, SLC27A1, NIT2, AKR7A2, SLC1A4, SLC2A13, IDH2, G6PD, SLC5A1, SDS, SLC25A20, SLC27A4, PNPLA4, CPT2, ACAA2, SLC1A5, SLC25A16, SLC13A4, GLO1, BPNT1, RDH5, SHMT1, GOT1, PYCR2
